Paper: PMC8961428
Source: Rummagene, which extracts columns of genes from supplementary tables. Genes are given as human symbols even where the study used another organism, and not in the table's order.

Column: BMRI2022-4338793.nxml--Unnamed_0
Caption: lung cancer and normal samples was investigated using the ONCOMINE database (http://www.oncomine.org/); Figure 1, **Table 1**  The mRNA expression of MCM2-10 was significantly expressed in lung cancer (ONCOMINE)MCM2MCM3MCM4MCM5MCM6MCM7MCM8MCM9MCM10
Genes (9): MCM10, MCM2, MCM3, MCM4, MCM5, MCM6, MCM7, MCM8, MCM9
